Source: Rummagene, which extracts columns of genes from supplementary tables. Genes are given as human symbols even where the study used another organism, and not in the table's order.

Genes (12): CDH1 CLDN3 GAPDH IL10 IL1B IL23A IL6 LY96 MYD88 TGFB1 TJP1 TNF
Column: 42003_2026_10631_MOESM2_ESM.pdf-1-Amplified_gene

Genes (8): IL10 IL12A IL18 IL1B IL23A IL6 TGFB1 TNF
Column: 42003_2026_10631_MOESM4_ESM.xlsx-Figure_3-Fig_3a

Genes (6): CDH1 CLDN3 IL1B IL6 TJP1 TNF
Column: 42003_2026_10631_MOESM4_ESM.xlsx-Figure_7-Fig_7b

Genes (14): ADCY1 CD14 COL4A1 CSF2 CXCL8 GNAL IL10 IL1B IL1R1 IL6 LAMB3 PRKCA SERPINB4 TNF
Column: 42003_2026_10631_MOESM4_ESM.xlsx-Figure_S6-Fig_S6b

Genes (20): ADCY1 C8B CD14 COL1A1 CXCL8 IL1B IL6 LAMA5 LAMB1 LAMB3 PLCB1 PLCB2 PRKACB PTK2 SERPINB1 SERPINB13 SERPINB3 SERPINB4 TGFB3 TNF
Column: 42003_2026_10631_MOESM4_ESM.xlsx-Figure_S6-Fig_S6d

Paper: PMC13720080
